Gene lists read by software from the paper's tables and supplementary files (Rummagene). Names were converted to human gene symbols, whatever the organism studied; row order is not kept.

Genes (8): FAS, BDNF, HMGB1, MMP9, CCL2, GDNF, NR3C1, ACSS2
Column: etm-18-05-4002.nxml--A_Med_IP_assay
Caption: of candidate genes, where the primers for qPCR were designed to encompass ~200 bp (**Table I**)  Sequences of primers usedTargetACSS2BDNFCCL2FASGCRGDNFGLUR2HMGB1MMP9B, qPCR assayBNDF

Paper: PMC6796353
